Paper: PMC7868166
Gene lists read by software from the paper's tables and supplementary files (Rummagene). Names were converted to human gene symbols, whatever the organism studied; row order is not kept.

Column: OMCL2021-4593496.nxml--GENE
Caption: the 2-ΔΔCt method [34]. Description of primers used for real-time PCR is referred in **Table 1**  Description of primers used for real-time PCRCATNFE2L2HMOX1GCLMGPX1GPX2SOD1SOD2GCLC1
Genes (8): GCLM GPX2 SOD1 GPX1 HMOX1 SOD2 NFE2L2 CAT
